Source: Rummagene, which extracts columns of genes from supplementary tables. Genes are given as human symbols even where the study used another organism, and not in the table's order.

Genes (7): CALU, HBP1, MDH2, NT5C3A, CBX3, PIK3CG, TES
Column: cjc-32-04-170.nxml--Gene_name
Caption: selected 21 motifs from the ChIP-chip fragments, T03828 has 20 human gene records, whereas T007**5**  TF T00759-regulated genes and similar properties between those genes and the selected gene groupMDH2HSD17B1/HSD3B1/HSD3B2GPD2HPSEHSD3B1/HSD3B2NT5C3INPPL1HBP1CDKN1B/CDKN1A/TP53CSNK1A1/GPD2CALUCBX3PSEN1/PTTG1/TERTSOX3/TOP2BTERTNT5C3;CALUPIK3CG;MDH2;NT5C3;CALU

Genes (9): INPPL1, CBX3, MDH2, NT5C3A, CALU, GPD2, HBP1, HPSE, TERT
Column: cjc-32-04-170.nxml--Selected_gene_s

Paper: PMC3845573
